Gene lists read by software from the paper's tables and supplementary files (Rummagene). Names were converted to human gene symbols, whatever the organism studied; row order is not kept.

Genes (12): CCL1 CCL3 CCL7 CXCL10 IL10 IL12A IL12B IL15 IL6 TLR1 TLR2 TNFSF10
Column: icb2014103a.pdf-5-Symbol

Paper: PMC4450366
